Paper: PMC8596225
Gene lists read by software from the paper's tables and supplementary files (Rummagene). Names were converted to human gene symbols, whatever the organism studied; row order is not kept.

Column: 1415-4757-GMB-44-4-e20200465.nxml--Gene_symbol
Caption: Ultimately, a 6-gene signature (including CCL20, F2, GNPNAT1, NT5E, B3GALT2, and VSIG2) was developed (**Table 1**)  Univariate and multivariate analysis of the 6 genes for constructing the prognostic signaturePENSG00000115009ENSG00000180210ENSG00000100522ENSG00000135318ENSG00000162630ENSG00000019102
Genes (6): B3GALT2, F2, NT5E, GNPNAT1, VSIG2, CCL20

Column: 1415-4757-GMB-44-4-e20200465.nxml--Ensembl_ID
Genes (7): GNPNAT1, B3GALT2, NT5E, VSIG2, CCL20, OCA2, F2
